Gene lists read by software from the paper's tables and supplementary files (Rummagene). Names were converted to human gene symbols, whatever the organism studied; row order is not kept.

Genes (7): ACLY, CD36, CPT1A, FASN, PLIN2, PLIN3, SCD
Column: v1.xml-Table_1-Fatty_acid_pathway_enzyme

Paper: PMC10826284
